Paper: PMC4238051
Gene lists read by software from the paper's tables and supplementary files (Rummagene). Names were converted to human gene symbols, whatever the organism studied; row order is not kept.

Column: elife03641s002.xlsx-Supplementary_File_2D-Gene_Name
Caption: of genes that are significantly correlated with the key phenotype of interest is determined (**Supplementary file 2A**)  Supplementary files 2A–D.DOI: http://dx.doi.org/10.7554/eLife.03641.019
Genes (13): BCAT1 CAT CRAT FH G6PD GRHPR GSR HMGCS2 HSD17B7 ISYNA1 PLPBP SGPL1 SRM
